Paper: PMC7131892 (part 22 of 222)
Gene lists read by software from the paper's tables and supplementary files (Rummagene). Names were converted to human gene symbols, whatever the organism studied; row order is not kept.

Column: NIHMS1554664-supplement-Sup_DataSet_5.xlsx-GO_BD-Unnamed_208
Caption: top of the list by performing an incremental enrichment analysis (Methods, see Supplementary Data 4–**5**)  Supplementary Data 5 Gene ontologies of brain disorder risk genes based on cMAGMA
Genes (22): ADAM10, C1R, CBFA2T3, CDC42BPA, CFDP1, CFI, CXADR, FKRP, KATNA1, MCL1, NOTCH1, PITX2, PRR7, PSMC3IP, RNASE8, SOX11, SUPT3H, TBCK, TET2, TLR6, TNFRSF18, YWHAG

Column: NIHMS1554664-supplement-Sup_DataSet_5.xlsx-GO_BD-Unnamed_209
Caption: top of the list by performing an incremental enrichment analysis (Methods, see Supplementary Data 4–**5**)  Supplementary Data 5 Gene ontologies of brain disorder risk genes based on cMAGMA
Genes (22): BUB3, CGB8, ELOVL2, ESPNL, FLCN, FNBP1L, FZD4, HAND2, KCNJ11, KIF24, LCMT2, MAMSTR, MRPL9, MUC16, NDFIP1, PGLS, RARA, SFRP2, TKFC, TOP6BL, ZNF804A, ZYX

Column: NIHMS1554664-supplement-Sup_DataSet_5.xlsx-GO_BD-Unnamed_210
Caption: top of the list by performing an incremental enrichment analysis (Methods, see Supplementary Data 4–**5**)  Supplementary Data 5 Gene ontologies of brain disorder risk genes based on cMAGMA
Genes (22): ABR, ENDOV, ERBB4, FOXQ1, GPR149, HMGA2, MAPT, MAS1, NEUROD2, NR0B2, PPARGC1B, PYCR2, RAB1A, RAB3B, RAB5A, RARA, RASA1, SKA1, SLC35C1, TGM2, TRPV1, USP17L2

Column: NIHMS1554664-supplement-Sup_DataSet_5.xlsx-GO_BD-Unnamed_211
Caption: top of the list by performing an incremental enrichment analysis (Methods, see Supplementary Data 4–**5**)  Supplementary Data 5 Gene ontologies of brain disorder risk genes based on cMAGMA
Genes (22): ACKR2, ADCY8, ARHGAP26, CASP4, CFL1, CHP1, CHRNA7, DNAJB1, EMILIN1, EXO1, FUT5, GLYATL3, ITGB2, METTL15, MGAT4C, MRPS5, MSC, NSMCE2, PIAS3, PISD, TBX20, TIRAP

Column: NIHMS1554664-supplement-Sup_DataSet_5.xlsx-GO_BD-Unnamed_212
Caption: top of the list by performing an incremental enrichment analysis (Methods, see Supplementary Data 4–**5**)  Supplementary Data 5 Gene ontologies of brain disorder risk genes based on cMAGMA
Genes (21): ADCY6, ANXA7, BUB1B, CALR, CLTB, DRAM2, EXT1, FSHB, IFIT5, JAKMIP3, LIPT1, MYH15, NAIP, NEUROD6, NLRX1, PDE12, POMT1, PPARG, RAMAC, ZDHHC18, ZNF675

Column: NIHMS1554664-supplement-Sup_DataSet_5.xlsx-GO_BD-Unnamed_213
Caption: top of the list by performing an incremental enrichment analysis (Methods, see Supplementary Data 4–**5**)  Supplementary Data 5 Gene ontologies of brain disorder risk genes based on cMAGMA
Genes (21): ARHGAP18, ATIC, BCL2L11, CORIN, CPT1B, EGR3, FOS, FZD4, GHRL, HNF4G, HSPD1, MAP3K5, PGLYRP2, POLD4, PPARG, RPS6KB2, SAXO2, SEC13, SESN2, TRAK1, TRIM22

Column: NIHMS1554664-supplement-Sup_DataSet_5.xlsx-GO_BD-Unnamed_214
Caption: top of the list by performing an incremental enrichment analysis (Methods, see Supplementary Data 4–**5**)  Supplementary Data 5 Gene ontologies of brain disorder risk genes based on cMAGMA
Genes (21): ABHD10, ALG12, BMP6, DYNC1I1, ERCC4, FBP2, GPS2, GRHL3, HNRNPK, IDH1, LRRK2, LSM1, NAPEPLD, OCLN, PER2, RNPEP, SETMAR, TIAM2, TRMT10A, ZDHHC11B, ZFPM1

Column: NIHMS1554664-supplement-Sup_DataSet_5.xlsx-GO_BD-Unnamed_215
Caption: top of the list by performing an incremental enrichment analysis (Methods, see Supplementary Data 4–**5**)  Supplementary Data 5 Gene ontologies of brain disorder risk genes based on cMAGMA
Genes (21): AMT, APCS, BCL6B, CALR, CSTF3, FBXL2, GALNT9, KIF19, LCAT, MGAT1, MGMT, NR2F1, OLA1, OTX2, PIP, RAN, RGS20, SGMS1, SNCA, ZBTB42, ZNF276

Column: NIHMS1554664-supplement-Sup_DataSet_5.xlsx-GO_BD-Unnamed_216
Caption: top of the list by performing an incremental enrichment analysis (Methods, see Supplementary Data 4–**5**)  Supplementary Data 5 Gene ontologies of brain disorder risk genes based on cMAGMA
Genes (21): ACSM4, AP3B1, B3GALT5, CARD16, CHD1, CIDEA, DENND2A, DYDC1, EBAG9, FZD2, G6PC1, LDLRAD3, MIS18A, MYBBP1A, MYO18A, NLRP3, SNCA, SOX11, TFF1, USP8, ZNF219

Column: NIHMS1554664-supplement-Sup_DataSet_5.xlsx-GO_BD-Unnamed_217
Caption: top of the list by performing an incremental enrichment analysis (Methods, see Supplementary Data 4–**5**)  Supplementary Data 5 Gene ontologies of brain disorder risk genes based on cMAGMA
Genes (21): ARHGAP39, ATAD5, BIN3, CBR4, CERS1, GPS2, IL20, IRX3, LCN1, MYO6, NUDT14, PMF1, PPM1D, PRKCA, RACK1, SELENOS, SPIC, SPINK5, SSTR2, TMOD3, ZNF609

Column: NIHMS1554664-supplement-Sup_DataSet_5.xlsx-GO_BD-Unnamed_218
Caption: top of the list by performing an incremental enrichment analysis (Methods, see Supplementary Data 4–**5**)  Supplementary Data 5 Gene ontologies of brain disorder risk genes based on cMAGMA
Genes (21): ACTL7B, ADGRB1, CDC42EP2, CHUK, ENOSF1, FARS2, LPIN3, MYO5A, NAA80, OXTR, POLE, PTH1R, RECQL4, SEMA7A, ST6GALNAC3, TIPE2, TRIM11, TRMT61B, TSPAN2, ZHX2, ZNF202

Column: NIHMS1554664-supplement-Sup_DataSet_5.xlsx-GO_BD-Unnamed_219
Caption: top of the list by performing an incremental enrichment analysis (Methods, see Supplementary Data 4–**5**)  Supplementary Data 5 Gene ontologies of brain disorder risk genes based on cMAGMA
Genes (20): A3GALT2, AZGP1, BACE2, CPNE1, CSTF2T, FGF2, GAK, GSN, LRWD1, LY96, MIA2, MMUT, MYO1C, PER2, PTPN22, RFXAP, S100A9, SLC8A1, TSLIG3B, ZSCAN21

Column: NIHMS1554664-supplement-Sup_DataSet_5.xlsx-GO_BD-Unnamed_220
Caption: top of the list by performing an incremental enrichment analysis (Methods, see Supplementary Data 4–**5**)  Supplementary Data 5 Gene ontologies of brain disorder risk genes based on cMAGMA
Genes (20): BTG1, CALR, KASH5, KIF13B, KPNA2, LARP1, MESP1, NAPEPLD, NOTCH2, PGBD5, PRKAA1, RARS2, RGS18, S100A12, SETD3, TAF5, TNFRSF25, UBE2G2, USO1, ZNF274

Column: NIHMS1554664-supplement-Sup_DataSet_5.xlsx-GO_BD-Unnamed_221
Caption: top of the list by performing an incremental enrichment analysis (Methods, see Supplementary Data 4–**5**)  Supplementary Data 5 Gene ontologies of brain disorder risk genes based on cMAGMA
Genes (20): ADORA1, ATF7IP, CD101, CDH4, DNM3, DOCK1, GALR2, INPP5K, ITGB7, KLHL10, MDH2, MED6, MUC6, NODAL, PAK1, SMTN, SP2, SPC24, TNFSF12, ZC3H12D

Column: NIHMS1554664-supplement-Sup_DataSet_5.xlsx-GO_BD-Unnamed_222
Caption: top of the list by performing an incremental enrichment analysis (Methods, see Supplementary Data 4–**5**)  Supplementary Data 5 Gene ontologies of brain disorder risk genes based on cMAGMA
Genes (20): ADHFE1, CDK7, COQ3, DCP1B, DIAPH3, DNASE1L3, DPY30, FERMT3, GALNT17, GEN1, HCRT, MRM3, MX1, OPA1, PTGDR2, RSAD2, S1PR5, TBX1, TNFRSF13B, ZNF668

Column: NIHMS1554664-supplement-Sup_DataSet_5.xlsx-GO_BD-Unnamed_223
Caption: top of the list by performing an incremental enrichment analysis (Methods, see Supplementary Data 4–**5**)  Supplementary Data 5 Gene ontologies of brain disorder risk genes based on cMAGMA
Genes (20): ALDOA, ASAP2, CMKLR2, CRIPTO, ERN1, FBLN5, GDF3, IL17RC, IL2RA, MEIS2, MRPS28, MUC1, PPP1R3D, PRC1, PTF1A, SMC6, SNF8, SOX2, TRMT112, ZG16B

Column: NIHMS1554664-supplement-Sup_DataSet_5.xlsx-GO_BD-Unnamed_224
Caption: top of the list by performing an incremental enrichment analysis (Methods, see Supplementary Data 4–**5**)  Supplementary Data 5 Gene ontologies of brain disorder risk genes based on cMAGMA
Genes (20): ADCY9, AMIGO1, ANGPTL3, DOCK2, FOXI1, H3-3A, IFT54, LACTB2, LPIN1, MFGE8, MRGPRX2, PGLYRP3, POMK, RABGAP1L, RPP25, SGCZ, TAOK2, TDRD12, TNFRSF6B, ZC3H12A

Column: NIHMS1554664-supplement-Sup_DataSet_5.xlsx-GO_BD-Unnamed_225
Caption: top of the list by performing an incremental enrichment analysis (Methods, see Supplementary Data 4–**5**)  Supplementary Data 5 Gene ontologies of brain disorder risk genes based on cMAGMA
Genes (19): AK3, ANXA1, BAP1, CEBPA, CHI3L1, DCTN1, EXOSC4, IST1, KCTD1, MAPK11, NPR2, PRKAA2, RANBP2, SGO2, SLC51B, THAP11, TRMT10C, TWF1, UNC45A

Column: NIHMS1554664-supplement-Sup_DataSet_5.xlsx-GO_BD-Unnamed_226
Caption: top of the list by performing an incremental enrichment analysis (Methods, see Supplementary Data 4–**5**)  Supplementary Data 5 Gene ontologies of brain disorder risk genes based on cMAGMA
Genes (20): ADPRHL1, AUH, CDH13, CHIT1, CLASP2, DTX1, FER, FES, HNF1A, KPNA7, MAP10, MTHFR, OMA1, POFUT2, PRKCD, PYDC2, RRP1B, RRS1, SMYD3, STAT3

Column: NIHMS1554664-supplement-Sup_DataSet_5.xlsx-GO_BD-Unnamed_227
Caption: top of the list by performing an incremental enrichment analysis (Methods, see Supplementary Data 4–**5**)  Supplementary Data 5 Gene ontologies of brain disorder risk genes based on cMAGMA
Genes (19): ADAM8, DMAP1, DTX1, EDC3, EML6, ENTPD5, GSX1, KL, MRRF, NLRX1, NPAP1, NPY5R, PHF21A, PM20D1, RPS2, STAC3, THOC7, THY1, TRAK1

Column: NIHMS1554664-supplement-Sup_DataSet_5.xlsx-GO_BD-Unnamed_228
Caption: top of the list by performing an incremental enrichment analysis (Methods, see Supplementary Data 4–**5**)  Supplementary Data 5 Gene ontologies of brain disorder risk genes based on cMAGMA
Genes (19): ADAM17, ADAR, AZIN1, BCL9L, BEND3, CAMK1D, GCNT1, GSAP, IL15, IMPA1, KIF4B, MEAF6, PDSS1, PIGR, PLD6, PSMB6, TAF5L, TESPA1, ZFPM2

Column: NIHMS1554664-supplement-Sup_DataSet_5.xlsx-GO_BD-Unnamed_229
Caption: top of the list by performing an incremental enrichment analysis (Methods, see Supplementary Data 4–**5**)  Supplementary Data 5 Gene ontologies of brain disorder risk genes based on cMAGMA
Genes (19): BACE1, CHIA, CHP1, DENND5A, DHX9, FMN1, FOS, GLUD1, HARBI1, ITGA2, NEUROD1, PLEKHH2, RASA2, RC3H1, RXRA, SERBP1, SQSTM1, SUZ12, WDR82

Column: NIHMS1554664-supplement-Sup_DataSet_5.xlsx-GO_BD-Unnamed_230
Caption: top of the list by performing an incremental enrichment analysis (Methods, see Supplementary Data 4–**5**)  Supplementary Data 5 Gene ontologies of brain disorder risk genes based on cMAGMA
Genes (19): ACTL6A, AEN, CCN1, CLDN1, CNTN2, GNAQ, GPR55, IFIT5, LDHA, MAD2L1, MAPK12, MTG1, MYH4, NFXL1, NSUN3, RICTOR, RXRA, SIGLEC11, TET3

Column: NIHMS1554664-supplement-Sup_DataSet_5.xlsx-GO_BD-Unnamed_231
Caption: top of the list by performing an incremental enrichment analysis (Methods, see Supplementary Data 4–**5**)  Supplementary Data 5 Gene ontologies of brain disorder risk genes based on cMAGMA
Genes (19): B3GLCT, DOCK10, GATA4, GLYAT, H1-8, IL23R, IL6ST, INAVA, KPNA4, MMP16, MYBPC1, MYO15B, PRKD1, PTPRF, SIX2, SLX1B, TERT, TLR3, UTRN

Column: NIHMS1554664-supplement-Sup_DataSet_5.xlsx-GO_BD-Unnamed_232
Caption: top of the list by performing an incremental enrichment analysis (Methods, see Supplementary Data 4–**5**)  Supplementary Data 5 Gene ontologies of brain disorder risk genes based on cMAGMA
Genes (17): ASAP1, CDK20, EFNA5, IL6, INHBB, JUNB, KLB, KLKB1, NECTIN4, NIBAN2, PAX5, PLD6, QRFPR, RAD21, RPS3, TMEM79, TSEN54

Column: NIHMS1554664-supplement-Sup_DataSet_5.xlsx-GO_BD-Unnamed_233
Caption: top of the list by performing an incremental enrichment analysis (Methods, see Supplementary Data 4–**5**)  Supplementary Data 5 Gene ontologies of brain disorder risk genes based on cMAGMA
Genes (18): ADORA1, CAMTA1, CGN, CMTR2, COL25A1, FUT4, GHRL, HPGDS, IL22RA2, IREB2, MRPL49, NR5A1, ORC5, POU3F2, RYR1, SDS, SORBS2, YBEY

Column: NIHMS1554664-supplement-Sup_DataSet_5.xlsx-GO_BD-Unnamed_234
Caption: top of the list by performing an incremental enrichment analysis (Methods, see Supplementary Data 4–**5**)  Supplementary Data 5 Gene ontologies of brain disorder risk genes based on cMAGMA
Genes (18): ADAM15, DLAT, EHMT1, EIF4ENIF1, FOXL2, GPER1, HLX, IHH, MAN2A2, MRTFA, NRG1, PGLYRP4, PPIA, TFAP2A, TTN, UGT2A3, WRN, ZNF217

Column: NIHMS1554664-supplement-Sup_DataSet_5.xlsx-GO_BD-Unnamed_235
Caption: top of the list by performing an incremental enrichment analysis (Methods, see Supplementary Data 4–**5**)  Supplementary Data 5 Gene ontologies of brain disorder risk genes based on cMAGMA
Genes (18): ALB, APOA2, CEBPB, FMN2, HSF1, IL10, MAPK7, ME3, NPPC, PHLDB2, POFUT4, POM121, ROBO2, SETD2, SUGT1, SVIL, UGT2B28, YAP1

Column: NIHMS1554664-supplement-Sup_DataSet_5.xlsx-GO_BD-Unnamed_236
Caption: top of the list by performing an incremental enrichment analysis (Methods, see Supplementary Data 4–**5**)  Supplementary Data 5 Gene ontologies of brain disorder risk genes based on cMAGMA
Genes (18): ANAPC16, ATOH1, BRDT, CLRN1, EEF1A1, EIF2A, EXD3, IFI16, INPP5J, IPO4, LRRC8A, MAN1A2, MTOR, NUBPL, PPP1R1A, RGS12, SMAD3, TDRKH

Column: NIHMS1554664-supplement-Sup_DataSet_5.xlsx-GO_BD-Unnamed_237
Caption: top of the list by performing an incremental enrichment analysis (Methods, see Supplementary Data 4–**5**)  Supplementary Data 5 Gene ontologies of brain disorder risk genes based on cMAGMA
Genes (18): ABR, ACAD8, AIM2, B4GALNT1, CENPN, FANCM, GFPT1, HINFP, LRRC10, MME, MYO1E, PHB1, RHO, RTN4RL1, SATB1, SFRP2, SIX3, TLR4

Column: NIHMS1554664-supplement-Sup_DataSet_5.xlsx-GO_BD-Unnamed_238
Caption: top of the list by performing an incremental enrichment analysis (Methods, see Supplementary Data 4–**5**)  Supplementary Data 5 Gene ontologies of brain disorder risk genes based on cMAGMA
Genes (18): ADGRV1, AFAP1L1, ARNT2, CALM3, CHST5, CHUK, CIRSR, CPSF4L, GPRC5B, GUF1, MCM7, MYC, OGA, PTX3, SETD3, SHTN1, TENM2, TOMM20L

Column: NIHMS1554664-supplement-Sup_DataSet_5.xlsx-GO_BD-Unnamed_239
Caption: top of the list by performing an incremental enrichment analysis (Methods, see Supplementary Data 4–**5**)  Supplementary Data 5 Gene ontologies of brain disorder risk genes based on cMAGMA
Genes (18): ARHGAP18, AUTS2, B3GNT6, CARTPT, DCC, FGF2, IFNA21, KMT5A, KPNA5, NDEL1, NOD2, NPL, OVOL1, PDK1, PLB1, RNASE9, SRA1, TAOK1

Column: NIHMS1554664-supplement-Sup_DataSet_5.xlsx-GO_BD-Unnamed_240
Caption: top of the list by performing an incremental enrichment analysis (Methods, see Supplementary Data 4–**5**)  Supplementary Data 5 Gene ontologies of brain disorder risk genes based on cMAGMA
Genes (17): AEBP2, AVPR1B, CATIP, CENPV, CHST12, DBF4B, DTX3L, EGFR, H1-0, IL3, IRF4, MAGI2, MMP26, NADK2, NELFA, SP3, UBE2J1

Column: NIHMS1554664-supplement-Sup_DataSet_5.xlsx-GO_BD-Unnamed_241
Caption: top of the list by performing an incremental enrichment analysis (Methods, see Supplementary Data 4–**5**)  Supplementary Data 5 Gene ontologies of brain disorder risk genes based on cMAGMA
Genes (18): ADCY1, AOAH, DCTN5, GPX4, NPY4R, OSTC, PNRC2, PPP1R9A, PRMT3, RACGAP1, RELA, RIPK1, RPL7A, SDHAF4, SMTNL1, TDG, VWC2, ZC3H12A

Column: NIHMS1554664-supplement-Sup_DataSet_5.xlsx-GO_BD-Unnamed_242
Caption: top of the list by performing an incremental enrichment analysis (Methods, see Supplementary Data 4–**5**)  Supplementary Data 5 Gene ontologies of brain disorder risk genes based on cMAGMA
Genes (18): ACSS1, ALKAL2, CAMP, CRIP1, ESRRA, GLT6D1, GTF2A2, HMGB1, LAD1, MYBPHL, NLRP7, SH3GLB2, SMYD3, ST6GALNAC4, TBC1D24, TERF2IP, TLR2, TNFRSF11B

Column: NIHMS1554664-supplement-Sup_DataSet_5.xlsx-GO_BD-Unnamed_243
Caption: top of the list by performing an incremental enrichment analysis (Methods, see Supplementary Data 4–**5**)  Supplementary Data 5 Gene ontologies of brain disorder risk genes based on cMAGMA
Genes (18): DIO3, DNAJB4, GPX1, GSTM2, HES3, IL15, KRT1, LHCGR, LRRC4C, MUC12, NCOA2, NOS3, OXA1L, PLK1, SETD4, SLC2A8, STK31, TNNI1

Column: NIHMS1554664-supplement-Sup_DataSet_5.xlsx-GO_BD-Unnamed_244
Caption: top of the list by performing an incremental enrichment analysis (Methods, see Supplementary Data 4–**5**)  Supplementary Data 5 Gene ontologies of brain disorder risk genes based on cMAGMA
Genes (18): ALDOB, ANG, CARMIL2, CNOT12, DCSTAMP, DPPA3, DUSP19, ERI2, F2RL1, KIF13B, KLHL41, LEF1, MALSU1, MBD6, MGAT4D, PBK, STAT5B, TGFB1I1

Column: NIHMS1554664-supplement-Sup_DataSet_5.xlsx-GO_BD-Unnamed_245
Caption: top of the list by performing an incremental enrichment analysis (Methods, see Supplementary Data 4–**5**)  Supplementary Data 5 Gene ontologies of brain disorder risk genes based on cMAGMA
Genes (18): ALDH1B1, ALG3, CD27, CDC42EP3, CNTF, GCGR, HES5, ITGAM, NCOR1, PGAP1, RAX2, RPUSD3, SPINK1, SYK, TENM4, TERB2, TET3, ZYX

Column: NIHMS1554664-supplement-Sup_DataSet_5.xlsx-GO_BD-Unnamed_246
Caption: top of the list by performing an incremental enrichment analysis (Methods, see Supplementary Data 4–**5**)  Supplementary Data 5 Gene ontologies of brain disorder risk genes based on cMAGMA
Genes (17): ARHGAP35, CDT1, CGAS, CRPPA, DNM3, FBLL1, FERMT3, MRPL17, MYOCD, NPAS4, OTUD7A, PCOLCE2, PPP3R1, PRKACG, RB1, SLC37A4, SND1

Column: NIHMS1554664-supplement-Sup_DataSet_5.xlsx-GO_BD-Unnamed_247
Caption: top of the list by performing an incremental enrichment analysis (Methods, see Supplementary Data 4–**5**)  Supplementary Data 5 Gene ontologies of brain disorder risk genes based on cMAGMA
Genes (17): AQP3, CHMP4C, CUL4A, CXCL1, FABP4, ITPKA, ITSN2, KALRN, MIS12, MUC5AC, NDUFS2, PAX5, PIWIL2, PLCB3, POM121L12, SMAD2, TOB1

Column: NIHMS1554664-supplement-Sup_DataSet_5.xlsx-GO_BD-Unnamed_248
Caption: top of the list by performing an incremental enrichment analysis (Methods, see Supplementary Data 4–**5**)  Supplementary Data 5 Gene ontologies of brain disorder risk genes based on cMAGMA
Genes (17): ADORA2B, ALDOA, ARC, CCAR2, DDB1, DTX3L, ENPP1, FOSL1, KHK, OST4, PRSS37, SPTBN4, TAF4B, TMEM158, TNFRSF11A, TPP1, WDR5

Column: NIHMS1554664-supplement-Sup_DataSet_5.xlsx-GO_BD-Unnamed_249
Caption: top of the list by performing an incremental enrichment analysis (Methods, see Supplementary Data 4–**5**)  Supplementary Data 5 Gene ontologies of brain disorder risk genes based on cMAGMA
Genes (17): B3GNT9, CBX4, EME2, ERBB2, FNTB, LHCGR, MAJIN, MBL2, MPP7, MRPL10, NR2F1, PIWIL2, PRKCD, SOCS5, TUB, VPS11, ZNF536

Column: NIHMS1554664-supplement-Sup_DataSet_5.xlsx-GO_BD-Unnamed_250
Caption: top of the list by performing an incremental enrichment analysis (Methods, see Supplementary Data 4–**5**)  Supplementary Data 5 Gene ontologies of brain disorder risk genes based on cMAGMA
Genes (16): DDOST, ETV4, FAN1, H3-4, ITGB1, MC4R, PLXNB1, PSMC3, PTGER4, SH2B2, SLC3A1, SMURF1, SOD1, THEM4, WTIP, ZNF335

Column: NIHMS1554664-supplement-Sup_DataSet_5.xlsx-GO_BD-Unnamed_251
Caption: top of the list by performing an incremental enrichment analysis (Methods, see Supplementary Data 4–**5**)  Supplementary Data 5 Gene ontologies of brain disorder risk genes based on cMAGMA
Genes (16): ALG11, B2M, C3AR1, CARM1, CASP3, CD226, CNOT7, CTR9, FLAD1, FOXC2, HTRA1, KNCN, MTOR, RBP4, SEPTIN2, TRPM2

Column: NIHMS1554664-supplement-Sup_DataSet_5.xlsx-GO_BD-Unnamed_252
Caption: top of the list by performing an incremental enrichment analysis (Methods, see Supplementary Data 4–**5**)  Supplementary Data 5 Gene ontologies of brain disorder risk genes based on cMAGMA
Genes (16): ANK3, APP, DCLRE1A, FBLIM1, FEN1, GALNT4, IL17D, LRIG2, MDH1B, PRMT6, RERE, RICTOR, SCNN1G, SHC1, SOX11, TRIM44

Column: NIHMS1554664-supplement-Sup_DataSet_5.xlsx-GO_BD-Unnamed_253
Caption: top of the list by performing an incremental enrichment analysis (Methods, see Supplementary Data 4–**5**)  Supplementary Data 5 Gene ontologies of brain disorder risk genes based on cMAGMA
Genes (15): BDH1, BUB1, EPHA2, FOXO6, GBP2, IDH1, MYD88, NOD2, NR2C2, NTMT2, PPIB, PRDM16, SMG5, STXBP5, TWF1

Column: NIHMS1554664-supplement-Sup_DataSet_5.xlsx-GO_BD-Unnamed_254
Caption: top of the list by performing an incremental enrichment analysis (Methods, see Supplementary Data 4–**5**)  Supplementary Data 5 Gene ontologies of brain disorder risk genes based on cMAGMA
Genes (16): ADAM8, CENPX, EEF1AKMT2, EGF, FAM111A, FDXR, MYO5B, NHLH2, OLIG2, PEX14, POC1B-GALNT4, RELA, RORC, TAGAP, TATDN3, VCAM1

Column: NIHMS1554664-supplement-Sup_DataSet_5.xlsx-GO_BD-Unnamed_255
Caption: top of the list by performing an incremental enrichment analysis (Methods, see Supplementary Data 4–**5**)  Supplementary Data 5 Gene ontologies of brain disorder risk genes based on cMAGMA
Genes (14): ADAM17, ANKRD11, ARPC5, BCL10, CDK1, DLC1, DUSP10, JUN, KLK5, NAGS, NCKIPSD, PCMTD2, PDX1, TSN

Column: NIHMS1554664-supplement-Sup_DataSet_5.xlsx-GO_BD-Unnamed_256
Caption: top of the list by performing an incremental enrichment analysis (Methods, see Supplementary Data 4–**5**)  Supplementary Data 5 Gene ontologies of brain disorder risk genes based on cMAGMA
Genes (15): ALDH1A1, AQP2, C1QB, CREG1, CSNK1E, DDB1, DDR2, DST, HAX1, LCMT1, NUDCD2, PARS2, SORD, SOX12, TREX1

Column: NIHMS1554664-supplement-Sup_DataSet_5.xlsx-GO_BD-Unnamed_257
Caption: top of the list by performing an incremental enrichment analysis (Methods, see Supplementary Data 4–**5**)  Supplementary Data 5 Gene ontologies of brain disorder risk genes based on cMAGMA
Genes (15): AK4, ARID3B, BAG3, C1QA, CPNE1, DNASE1, DYDC1, FRS2, GCNT3, ITPKB, KRT1, LGALS9, METTL6, NR1I3, VANGL2

Column: NIHMS1554664-supplement-Sup_DataSet_5.xlsx-GO_BD-Unnamed_258
Caption: top of the list by performing an incremental enrichment analysis (Methods, see Supplementary Data 4–**5**)  Supplementary Data 5 Gene ontologies of brain disorder risk genes based on cMAGMA
Genes (15): ACP6, ANG, CAPN2, CLPX, CSKMT, CTNNB1, KLK7, NCOA2, PARP1, PKHD1, SAA1, SKOR2, USP21, UTRN, ZFPM1

Column: NIHMS1554664-supplement-Sup_DataSet_5.xlsx-GO_BD-Unnamed_259
Caption: top of the list by performing an incremental enrichment analysis (Methods, see Supplementary Data 4–**5**)  Supplementary Data 5 Gene ontologies of brain disorder risk genes based on cMAGMA
Genes (15): ACTG2, CAST, ESCO2, FOXS1, GREM1, LHX9, RNASEK, SCNN1B, SIN3A, SOX13, ST8SIA2, STAT5B, STPG4, TENM3, TFB2M

Column: NIHMS1554664-supplement-Sup_DataSet_5.xlsx-GO_BD-Unnamed_260
Caption: top of the list by performing an incremental enrichment analysis (Methods, see Supplementary Data 4–**5**)  Supplementary Data 5 Gene ontologies of brain disorder risk genes based on cMAGMA
Genes (15): ARNT, ASAP1, DDN, MAIP1, NKX3-1, NSUN6, PLXNA4, PMM2, PTAFR, STAT3, TLR10, TRAPPC12, UBA52, XIRP2, ZC3H8

Column: NIHMS1554664-supplement-Sup_DataSet_5.xlsx-GO_BD-Unnamed_261
Caption: top of the list by performing an incremental enrichment analysis (Methods, see Supplementary Data 4–**5**)  Supplementary Data 5 Gene ontologies of brain disorder risk genes based on cMAGMA
Genes (15): CNTF, CXCL8, FANCD2, HES6, INPP5D, MTBP, PDHA2, PDLIM5, SGSM1, SLC5A2, SLFN14, SOX2, THY1, TLR6, TRMT9B

Column: NIHMS1554664-supplement-Sup_DataSet_5.xlsx-GO_BD-Unnamed_262
Caption: top of the list by performing an incremental enrichment analysis (Methods, see Supplementary Data 4–**5**)  Supplementary Data 5 Gene ontologies of brain disorder risk genes based on cMAGMA
Genes (14): ADRB2, ANKRD23, CEBPB, CHST4, IL20RB, KMT2B, MRPS18C, NFKBIZ, NME2, P2RY1, PRKCA, TBC1D21, TMF1, ZBTB2

Column: NIHMS1554664-supplement-Sup_DataSet_5.xlsx-GO_BD-Unnamed_263
Caption: top of the list by performing an incremental enrichment analysis (Methods, see Supplementary Data 4–**5**)  Supplementary Data 5 Gene ontologies of brain disorder risk genes based on cMAGMA
Genes (14): CXADR, ETV5, GPRC5B, LDB2, LEP, LIMD1, NAXE, NCOR1, PLAG1, PPP1CA, RNASE4, TCTA, TMOD4, TRIM8

Column: NIHMS1554664-supplement-Sup_DataSet_5.xlsx-GO_BD-Unnamed_264
Caption: top of the list by performing an incremental enrichment analysis (Methods, see Supplementary Data 4–**5**)  Supplementary Data 5 Gene ontologies of brain disorder risk genes based on cMAGMA
Genes (13): ADAMTS5, CDC42EP3, DCAF1, G6PC3, NFKBIZ, NR1D2, PPID, RAC3, SUCLG1, TBC1D2B, TNKS, TWF2, ZBTB20

Column: NIHMS1554664-supplement-Sup_DataSet_5.xlsx-GO_BD-Unnamed_265
Caption: top of the list by performing an incremental enrichment analysis (Methods, see Supplementary Data 4–**5**)  Supplementary Data 5 Gene ontologies of brain disorder risk genes based on cMAGMA
Genes (14): BCL2, CCT8, CLTC, CREB3L2, FSHR, IGF2, LMOD3, MEI4, NABP1, NLRP6, NR1I2, PIK3R1, PPM1K, SHANK3

Column: NIHMS1554664-supplement-Sup_DataSet_5.xlsx-GO_BD-Unnamed_266
Caption: top of the list by performing an incremental enrichment analysis (Methods, see Supplementary Data 4–**5**)  Supplementary Data 5 Gene ontologies of brain disorder risk genes based on cMAGMA
Genes (14): BIVM-ERCC5, CYTL1, IFNA5, IFNB1, IMPA2, LIG4, LMOD1, LYN, MTDH, MTHFD2L, NPPA, NPTN, TBC1D16, TSHZ2

Column: NIHMS1554664-supplement-Sup_DataSet_5.xlsx-GO_BD-Unnamed_267
Caption: top of the list by performing an incremental enrichment analysis (Methods, see Supplementary Data 4–**5**)  Supplementary Data 5 Gene ontologies of brain disorder risk genes based on cMAGMA
Genes (14): ARPC2, CUX1, GTF2H5, IFNA16, NDN, NMNAT3, NRG1, OSCAR, PMAIP1, PPIH, PTPN2, RAB4A, ZEB1, ZWILCH

Column: NIHMS1554664-supplement-Sup_DataSet_5.xlsx-GO_BD-Unnamed_268
Caption: top of the list by performing an incremental enrichment analysis (Methods, see Supplementary Data 4–**5**)  Supplementary Data 5 Gene ontologies of brain disorder risk genes based on cMAGMA
Genes (12): AXIN2, CDKN2A, DHX36, ETNPPL, HAS2, IGFBP4, ISG20, LPL, MAFA, MMP14, PPRC1, SPTA1

Column: NIHMS1554664-supplement-Sup_DataSet_5.xlsx-GO_BD-Unnamed_269
Caption: top of the list by performing an incremental enrichment analysis (Methods, see Supplementary Data 4–**5**)  Supplementary Data 5 Gene ontologies of brain disorder risk genes based on cMAGMA
Genes (12): A2M, ABCE1, ATR, CCNB2, FAM170B, GRM5, IFNK, NPAT, PFKL, S1PR1, SOX1, TOPBP1

Column: NIHMS1554664-supplement-Sup_DataSet_5.xlsx-GO_BD-Unnamed_270
Caption: top of the list by performing an incremental enrichment analysis (Methods, see Supplementary Data 4–**5**)  Supplementary Data 5 Gene ontologies of brain disorder risk genes based on cMAGMA
Genes (12): ARID5B, CFL1, DCTN2, FMNL2, GRPEL2, MAP2K1, METRNL, MST1R, NKX2-5, OPRPN, PGGHG, ZEB1

Column: NIHMS1554664-supplement-Sup_DataSet_5.xlsx-GO_BD-Unnamed_271
Caption: top of the list by performing an incremental enrichment analysis (Methods, see Supplementary Data 4–**5**)  Supplementary Data 5 Gene ontologies of brain disorder risk genes based on cMAGMA
Genes (12): ATM, C8G, CKAP5, FIGLA, MYD88, NCK1, NXNL1, PRIMPOL, RGS14, SAP18, SHROOM1, SIK1

Column: NIHMS1554664-supplement-Sup_DataSet_5.xlsx-GO_BD-Unnamed_272
Caption: top of the list by performing an incremental enrichment analysis (Methods, see Supplementary Data 4–**5**)  Supplementary Data 5 Gene ontologies of brain disorder risk genes based on cMAGMA
Genes (12): AKT1, ASCL2, BCL2, CD19, CD1D, CENPS, DLC1, OCSTAMP, TBC1D10B, TERT, THRB, TRIB1

Column: NIHMS1554664-supplement-Sup_DataSet_5.xlsx-GO_BD-Unnamed_273
Caption: top of the list by performing an incremental enrichment analysis (Methods, see Supplementary Data 4–**5**)  Supplementary Data 5 Gene ontologies of brain disorder risk genes based on cMAGMA
Genes (12): AQP4, ERCC4, FOXL2, GBA1, HSPB2, IQCF1, ITGB1, MICALL2, PDSS2, POU4F2, SLC2A5, TAGLN2

Column: NIHMS1554664-supplement-Sup_DataSet_5.xlsx-GO_BD-Unnamed_274
Caption: top of the list by performing an incremental enrichment analysis (Methods, see Supplementary Data 4–**5**)  Supplementary Data 5 Gene ontologies of brain disorder risk genes based on cMAGMA
Genes (12): ADCY5, CTC1, F11R, FASTK, HNRNPK, IL17RA, IL18, PGD, POU3F2, PTPN14, RALGAPB, RNF26

Column: NIHMS1554664-supplement-Sup_DataSet_5.xlsx-GO_BD-Unnamed_275
Caption: top of the list by performing an incremental enrichment analysis (Methods, see Supplementary Data 4–**5**)  Supplementary Data 5 Gene ontologies of brain disorder risk genes based on cMAGMA
Genes (12): ALDH7A1, AURKB, CFL2, DEFB114, IQCB1, LAD1, PC, POU4F1, POU4F2, RASA4B, WDTC1, ZFP90

Column: NIHMS1554664-supplement-Sup_DataSet_5.xlsx-GO_BD-Unnamed_276
Caption: top of the list by performing an incremental enrichment analysis (Methods, see Supplementary Data 4–**5**)  Supplementary Data 5 Gene ontologies of brain disorder risk genes based on cMAGMA
Genes (12): ADAM8, CHID1, HSF1, ITGB2, JMY, MUC13, PDE12, PDP1, PKNOX2, PRKCE, RCC2, RORC

Column: NIHMS1554664-supplement-Sup_DataSet_5.xlsx-GO_BD-Unnamed_277
Caption: top of the list by performing an incremental enrichment analysis (Methods, see Supplementary Data 4–**5**)  Supplementary Data 5 Gene ontologies of brain disorder risk genes based on cMAGMA
Genes (12): ADAM17, ADAMTS13, ARNT, CD28, CD34, CDK5R2, GPR149, MED21, MIXL1, NUDT2, TSC1, ZSCAN4

Column: NIHMS1554664-supplement-Sup_DataSet_5.xlsx-GO_BD-Unnamed_278
Caption: top of the list by performing an incremental enrichment analysis (Methods, see Supplementary Data 4–**5**)  Supplementary Data 5 Gene ontologies of brain disorder risk genes based on cMAGMA
Genes (12): ADCY6, CDYL, CPN2, FXN, IRF7, JAML, PKLR, RGS19, SKA2, SYNPO2L, TMEM178A, TRAF6

Column: NIHMS1554664-supplement-Sup_DataSet_5.xlsx-GO_BD-Unnamed_279
Caption: top of the list by performing an incremental enrichment analysis (Methods, see Supplementary Data 4–**5**)  Supplementary Data 5 Gene ontologies of brain disorder risk genes based on cMAGMA
Genes (12): ABCF3, BANF1, BBS1, CHEK2, GALM, HNRNPU, MAL, MYO1A, PER1, POU4F1, RPUSD4, SNAI3
